Source: Rummagene, which extracts columns of genes from supplementary tables. Genes are given as human symbols even where the study used another organism, and not in the table's order.

Genes (20): ALDH1A1 ANXA1 CCDC71L CCDC80 CLEC2B CYB5A DUSP1 FJX1 GDF15 GPRC5A HLA-B IER3 IGFBP2 KRT18 KRT19 MEST MMP3 PTN RBP1 TGFBI
Column: v1.xml-Table_1-Mature

Genes (19): ACTG2 ADAMTS5 AKAP12 CNN1 COL4A1 FILIP1L IGFBP5 KRT17 KRT34 NEFM PAPPA POSTN RND3 S100A4 SOX4 SPON2 SYNPO2 WFDC1 WNT5A
Column: v1.xml-Table_1-Unnamed_1

Genes (20): ACTC1 ADIRF CRYAB CTSC CXCL12 DCN DSP FST ID3 IGFBP6 IGFBP7 LGALS3 MFGE8 PIK3R1 PRRX2 PTX3 SERPINE2 SRGN TFPI2 TNFRSF11B
Column: v1.xml-Table_1-Unnamed_2

Genes (20): ANKRD37 CTSB DIO2 DKK1 FHL1 GDF15 IGFBP5 KISS1 KRT18 LYPD6B MGST1 MT1E NNMT PPME1 PTGR1 THBS1 TIMP1 TIMP3 TXNRD1 UCHL1
Column: v1.xml-Table_1-Unnamed_3

Genes (20): ACTA2 BEX1 BGN COL1A1 COL1A2 COL4A1 COL6A1 FBN1 FN1 GREM1 ITGA11 PPP1R14A RGS4 SCUBE3 SPARC TAGLN TGFBI THBS2 TINAGL1 VCAN
Column: v1.xml-Table_1-Unnamed_4

Genes (19): ASPM BIRC5 CCNB1 CDC20 CENPF CKS1B CKS2 H2AZ1 H4C3 KPNA2 MKI67 PRC1 PTTG1 SMC4 TOP2A TPX2 TUBB4B TYMS UBE2S
Column: v1.xml-Table_1-Unnamed_5

Genes (20): CCNB1 CDKN3 CENPF CKS2 CXCL12 FGF5 FST G0S2 H4C3 HMGB2 PRC1 PTTG1 SRGN STMN1 TFPI2 TM4SF1 TOP2A TUBB4B UBE2C UBE2S
Column: v1.xml-Table_1-Unnamed_6

Genes (20): ARL6IP1 ASPM AURKA CCNB1 CCNB2 CDC20 CDKN3 CENPF CKS1B CKS2 HMGB2 HMMR KPNA2 MKI67 NUSAP1 PRC1 TOP2A TPX2 TUBB4B UBE2S
Column: v1.xml-Table_1-Proliferative

Genes (20): ALDH1A1 ATAD2 CLSPN DEK DNAJC9 DNMT1 FEN1 H1-3 H1-5 H2AZ1 H4C3 HELLS MCM3 MEST NASP PCLAF PCNA TYMS UBE2T USP1
Column: v1.xml-Table_1-Unnamed_8

Genes (20): ACTG2 ANLN ARL6IP1 ASPM CDK1 CENPE CENPF CKS2 H4C3 HMGB2 IGFBP5 KPNA2 KRT34 MKI67 POSTN SMC4 SPDL1 TOP2A TPX2 UBE2C
Column: v1.xml-Table_1-Unnamed_9

Genes (18): ACTG2 ATP5PD C1orf56 CCND1 CKS2 EIF5A FKBP1A HMGB2 LRRC75A MT2A PCLAF PHKG1 RAB13 RPL13A RPL27A RPL38 SMC4 TMSB4X
Column: v1.xml-Table_1-Active

Genes (18): AXL CDKN1A DIO2 EGR1 FRMD6 FTH1 FTL GOLGA4 GPRC5A HNRNPH1 KCNMA1 LRRC75A MEST MT-ND5 RAB3B SULF1 TGM2 THBS1
Column: v1.xml-Table_1-Unnamed_11

Genes (18): CXCL12 CYBRD1 EDIL3 EEF1A1 FGF5 FN1 G0S2 GREM1 HSPB6 IGFBP4 KCTD20 LOX PTX3 RAB3B SCUBE3 SH3BGRL3 SULF1 TTC3
Column: v1.xml-Table_1-Unnamed_12

Genes (17): ACTG2 AKAP12 CALD1 CLIC3 DAB2 FILIP1L GLRX GPRC5A IGFBP5 KRT17 KRT18 KRT34 POSTN RND3 S100A4 SPON2 SYNPO2
Column: v1.xml-Table_2-Mature

Genes (20): ALDH1A1 CCDC71L CEBPD CTSC CXCL12 DKK1 FGF7 FST GDF15 HSPA5 HTR2B ID1 ID3 IGFBP6 KRT19 LGALS3 NUPR1 TFPI2 TNFRSF11B UBC
Column: v1.xml-Table_2-Unnamed_1

Genes (5): ATF3 FOS FOSB JUN LACTB
Column: v1.xml-Table_2-Unnamed_2

Genes (20): ALDH1A1 BEX1 CCDC80 HLA-B IGFBP2 KCNMA1 KRT18 LAMA4 MEIS2 MEST MGARP PSG4 PSMB9 RAMP1 SFRP1 TFAP2A TFPI2 THY1 TKT ZFP36L2
Column: v1.xml-Table_2-Unnamed_3

Genes (19): BIRC5 CCNB1 CCNB2 CDKN3 CENPW CKS1B DTYMK G0S2 H2AZ1 HMGB1 HMGN2 KRT17 PRC1 PTTG1 RAN STMN1 TUBA1B TUBB4B UBE2S
Column: v1.xml-Table_2-Unnamed_4

Genes (20): ATAD2 CLSPN DEK DNAJC9 FEN1 H1-3 H1-5 H2AZ1 H4C3 HELLS HMGB2 MCM3 NASP PCLAF PCNA RRM2 TMPO TYMS UBE2T USP1
Column: v1.xml-Table_2-Proliferative

Genes (20): ARL6IP1 ASPM AURKA CCNB1 CDC20 CENPE CENPF CKS2 HMGB2 HMMR KIF20B KPNA2 MKI67 NUSAP1 PRC1 SMC4 TOP2A TPX2 UBE2C UBE2S
Column: v1.xml-Table_2-Unnamed_6

Genes (19): ACTA2 ACTC1 BGN CCN2 COL1A1 CRYAB DSP FN1 IGFBP6 IGFBP7 LOX NUPR1 PPP1R14A SCUBE3 SERPINE2 TAGLN TIMP1 TP53I3 VCAN
Column: v1.xml-Table_2-Unnamed_7

Genes (18): ADAMTS5 AXL CAVIN1 CDK2AP1 CDKN1A CRIM1 CTNNB1 EGR1 ELL2 GOLGA4 GREM1 HMGA1 HNRNPH1 MBNL1 RAB3B SET SULF1 TTC3
Column: v1.xml-Table_2-Active

Genes (20): ACTA2 ANKRD37 BEX1 BGN CCN2 CEMIP FAM43A FBN1 FN1 FST PPP1R14A PTX3 RGS4 SCUBE3 SPARC TAGLN TGFBI TIMP1 TINAGL1 VCAN
Column: v1.xml-Table_2-Unnamed_9

Paper: PMC9669198
